Paper: PMC6787495
Source: Rummagene, which extracts columns of genes from supplementary tables. Genes are given as human symbols even where the study used another organism, and not in the table's order.

Column: JCMM-23-6666-s001.docx-0-Gene
Caption: Detailed description of the methods is available in the Appendix **S1**  Click here for additional data file
Genes (24): ACADM, ANGPT1, ANGPT2, ATP1A2, B2M, CAT, COL1A1, COL3A1, DECR1, FN1, HADHB, MYH6, MYH7, NPPA, PLN, POLR2A, POSTN, RCAN1, RPLP0, SPP1, TGFB1, TGFB2, VEGFA, YWHAZ
